Paper: PMC6389984
Source: Rummagene, which extracts columns of genes from supplementary tables. Genes are given as human symbols even where the study used another organism, and not in the table's order.

Column: 41467_2019_Article_8841.nxml--Target_locus
Caption: efficiency was up to 83.3% (35 of the 42 picked colonies are SOX2s/s) (Table **1**)  Summary of targeting locus via CRISPR/Cas9AAVS1SOX2FOXG1SOX17ZNHIT1TP53B2M
Genes (7): FOXG1, SOX17, ZNHIT1, TP53, PPP1R12C, B2M, SOX2
